Paper: PMC7615693
Gene lists read by software from the paper's tables and supplementary files (Rummagene). Names were converted to human gene symbols, whatever the organism studied; row order is not kept.

Column: EMS194259-supplement-Supplementary_material.docx-1-Name
Genes (46): ADIPOQ, ANGPT2, APOF, B2M, CHRDL1, COL18A1, CRIP2, CST3, EFEMP1, EPHA2, ESM1, FBLN5, FGFR1, FLRT2, FSTL1, FSTL3, GAS1, GDF15, IGFBP2, IL15RA, LTBP4, MMP2, NLGN1, NPC2, NPPA, NRP1, PIANP, PLAUR, POSTN, PTGDS, PXDN, RNASE1, ROR2, RSPO1, SCARF2, SELENOM, SPON1, SPON2, SVEP1, TAGLN, TFF3, THBS2, TMED10, VEGFD, WFDC1, WFDC2

Column: EMS194259-supplement-Supplementary_material.docx-2-Name
Genes (44): ANGPT2, B2M, CDH3, COL28A1, COL6A3, CST3, DKK3, DNAJB12, EFEMP1, EPHA2, FGFR1, FSTL1, FSTL3, GAS1, GOLM1, IGFBP2, IGFLR1, LAMA2, LTBP4, MMP2, MUC16, NLGN2, NPPA, NRP1, PAM, POSTN, PTGDS, PXDN, RNASE1, ROR2, RSPO1, SCARF2, SELENOM, SPON2, SVEP1, TAGLN, TFF3, THBS2, TIMP2, TMED10, TXNDC5, UNC5B, WFDC1, WFDC2

Column: EMS194259-supplement-Supplementary_material.docx-4-Name
Genes (47): ADAM11, ANGPT2, CD93, CELA1, CHST11, CRIP2, CSMD2, EGFLAM, ENG, FAM163A, FLRT2, FLT4, FSTL1, FSTL3, GAS1, GAS6, GDF15, HSPG2, IGFBP2, IGSF8, KERA, LIFR, LRP10, LTBP4, MAN1C1, MUC16, NLGN1, NLGN2, NRP2, OLFML3, PLA2R1, POFUT2, PXDN, RNF8, ROR2, RSPO1, SELENOM, SFTPC, SLIT2, SPON1, SPON2, SVEP1, THBS2, TIMP1, TIMP2, VEGFD, WFDC1

Column: EMS194259-supplement-Supplementary_material.docx-6-Name
Genes (46): AIF1L, ANGPT2, ANGPTL3, APOF, B2M, BCHE, CDH3, CHRDL1, CLSTN2, COL28A1, CST3, CTSB, EFEMP1, ESM1, FBLN5, FGFR1, FLRT2, FSTL1, FSTL3, GAS1, GDF15, GHR, GOLM1, HS6ST2, IBSP, IGFBP2, KERA, LTBP4, MFAP4, MMP2, MUC16, NPC2, NRP1, PIANP, PXDN, RNASE1, ROR2, RSPO1, SCARF2, SPON1, SVEP1, TAGLN, TFF3, THBS2, WFDC1, WFDC2

Column: EMS194259-supplement-Supplementary_material.docx-7-Name
Genes (46): AIF1L, ANGPT2, B2M, CDH3, CLSTN2, COL28A1, COL6A3, COXFA4L3, CST3, EFEMP1, ENTPD1, ESM1, FGFR1, FLRT2, FOLR2, FSTL1, FSTL3, GAS1, GOLM1, GUCA2B, HSPG2, IBSP, IGFBP2, IL18BP, INHBB, KERA, LRP10, LTBP4, MFAP4, MMP2, MUC16, NLGN2, NPPA, NRP1, PAPPA, PIANP, POSTN, PXDN, RNASE1, ROR2, SRL, SVEP1, TAGLN, THBS2, TREM1, WFDC1
